Paper: PMC8565922
Gene lists read by software from the paper's tables and supplementary files (Rummagene). Names were converted to human gene symbols, whatever the organism studied; row order is not kept.

Column: main.nxml--Causal_Loop
Caption: The way in which these sequences interact systemically is summarized in Fig. 1 . **Table 2**  The impact of Covid-19 on transition pathways specified as sequences of eventsS16S17S18S19S14S20S21S22
Genes (6): RPS16, RPS17, RPS20, RPS21, RPS18, RPS19
